Paper: PMC13679269
Gene lists read by software from the paper's tables and supplementary files (Rummagene). Names were converted to human gene symbols, whatever the organism studied; row order is not kept.

Column: v1.xml-Table_2-Gene
Genes (5): BAX, BCL2, CASP3, ACTB, GAPDH
